Paper: PMC8811171
Gene lists read by software from the paper's tables and supplementary files (Rummagene). Names were converted to human gene symbols, whatever the organism studied; row order is not kept.

Column: fcell-09-798445.nxml--Gene
Caption: it was obvious that the eRNAs were important factors to influence the target expression (**Table 2**)  The contribution of eRNA in target gene expression varianceADCYAP1R1FGF13PSMB8MAPTBMPR1ADDX17ELNBMP2SEMA6CPDIA2PTPN6SSTR5CD4
Genes (13): ADCYAP1R1, BMP2, BMPR1A, CD4, DDX17, ELN, FGF13, MAPT, PDIA2, PSMB8, PTPN6, SEMA6C, SSTR5
